Source: Rummagene, which extracts columns of genes from supplementary tables. Genes are given as human symbols even where the study used another organism, and not in the table's order.

Genes (8): BMAL1, CLOCK, CRY1, CRY2, PER1, PER2, PER3, TIMELESS
Column: ANDR-13-1970.nxml-TABLE_1-Unnamed_0; ANDR-13-1970-s001.docx-1-Hours_of_day_Experiment_time

Paper: PMC12476226
